Paper: PMC5544033
Source: Rummagene, which extracts columns of genes from supplementary tables. Genes are given as human symbols even where the study used another organism, and not in the table's order.

Column: v1.xml-Table_2-Unnamed_0
Genes (7): ARC BAAT CARTPT NPY PMCH UCP2 UCP3
